Source: Rummagene, which extracts columns of genes from supplementary tables. Genes are given as human symbols even where the study used another organism, and not in the table's order.

Genes (21): SYT8, OR13F1, TANGO6, OR6C68, GNS, PCYOX1L, OR5K4, GSN, SRP19, PRDM1, ACSM6, STOM, TMEM214, MAN1A2, REEP5, CNEP1R1, MMP19, WASHC2C, OR9Q2, DNM1L, SLC30A5
Column: main.nxml--Symbol
Caption: × 10−4, and signal recognition particle-19 (SRP19) (P = 2.56 × 10−4) (Fig 4) (**Table 9**)  Top 25 Genes From the Multimarker Analysis of Genomic Annotation SoftwareMMP19ZRSR1CTC-487M23.8REEP5SRP19CNEP1R1OR5K4STOMOR13F1PCYOX1LCTC-554D6.1OR9Q2GNSFAM21CDNM1LOR6C68GSNMAN1A2PRDM1AC024940.1TMEM214C10orf129SLC30A5TANGO6SYT8

Paper: PMC10587615
